Paper: PMC6881023
Gene lists read by software from the paper's tables and supplementary files (Rummagene). Names were converted to human gene symbols, whatever the organism studied; row order is not kept.

Column: pone.0225721.s001.docx-0-Unnamed_0
Caption: identified 164 genes that were significantly up-regulated in Group A compared with Group B (**S1 Table**)  List of genes that were significantly up-regulated in Group Aa compared with Group Bb.aThree poor prognosis tissues (q3_4, 5, 6) and SW839 and KMRC-1. bThe other 45 samples.(DOCX)  Click here for additional data file
Genes (145): ORC6, HS3ST3A1, CD44, ZNF385D, CPNE7, NCAM1, HJURP, UBE2C, EPB41L2, SKA3, CPD, ZNF474, PBK, PRC1, CALR, ARHGAP11A, SKA2, PROM2, SMC4, SERPINE1, AURKA, CCDC80, ZWINT, MELK, TGFB2, OSBPL6, MCM8, GALNT7, FADS1, SPDL1, DCBLD2, CD274, P2RY6, PARD3, PLOD2, SH3GL3, ZNF365, TFPI2, SGO2, CADM1, CENPE, XRCC5, CENPL, RRM2, ANLN, MCM10, F3, PSD3, SGO1, DEPDC5, RUNX2, ENAH, IL6, FN1, TGFBI, IGF2BP2, LAMC1, HOMER2, BUB1, TTK, HSPA8, ITGB1, NSD2, NUSAP1, PEG10, GPX8, ECT2, CDC27, NPC1, CEP70, S100A2, WNT5A, CKAP2L, HNRNPR, GPM6A, TENM3, MCM4, CAP1, AURKB, BDH1, PLK4, CENPU, SSR3, KIF23, CDC6, ITGA3, TP53BP2, PSMD2, ITGB6, SCG5, RBFOX3, GPNMB, DIAPH3, FRMD6, TOP2A, EPHB1, ADAM12, RAD51AP1, KIF6, HSF2BP, CENPI, R3HDM1, OXCT1, CENPF, ABCB5, MICAL2, NEIL3, ADAMTS6, LAMC2, MEGF11, NCAPH, GFRA1, COL11A1, BRCA1, HDLBP, PARPBP, CREB3L1, MLPH, CHRDL1, HSPA5, DEPDC1, ABI3BP, KIFC1, STAC, TPM4, CDK15, TPM1, CACNA1G, DTL, CALU, MBOAT2, LAMB3, ACACA, CYP1B1, CDC45, NEK2, TTF2, COL1A1, GULP1, ESCO2, PCDH9, COL5A1, CLEC4E, HMMR, KPNA2
